Paper: PMC11410308
Source: Rummagene, which extracts columns of genes from supplementary tables. Genes are given as human symbols even where the study used another organism, and not in the table's order.

Column: ijmm-54-05-05420.nxml-Table_I-Gene
Genes (6): NLRP3, IL6, IL18, GAPDH, GSDME, TREM2

Column: ijmm-54-05-05420.nxml-Table_II-Name
Genes (7): GSDMD, TREM2, IL18, TPPP3, GSDME, NLRP3, GAPDH
